Source: Rummagene, which extracts columns of genes from supplementary tables. Genes are given as human symbols even where the study used another organism, and not in the table's order.

Genes (43): COL4A5, COL4A1, CRISPLD1, LAMA3, SMOC2, NYX, VWA2, CRIM1, COL4A2, MATN2, LRG1, RSPO4, THBS1, SPON1, KCP, IGFBP7, FRAS1, TINAG, SPOCK2, COL27A1, HSPG2, COL17A1, MATN3, ZPLD1, TINAGL1, COL28A1, NTNG1, PAPLN, LAMC2, IGFBPL1, LAMA5, VWA1, COL4A3, VWA7, IGFBP1, IGFBP3, NTN1, IGFBP2, COL4A4, PXDN, COL18A1, COL4A6, FN1
Column: 41467_2024_44886_MOESM1_ESM.pdf-0-Coating

Genes (51): SLCO1C1, NFASC, TPSG1, SLC2A4, OR51E2, ANGPT2, ATP1A2, SGCA, GJA4, SEPTIN4, AVPR1A, NRIP2, P2RY14, KCNA5, AOC3, PDGFB, SH2D3C, MYOM1, TMEM74B, OR51E1, RASGRP2, GPR39, HIGD1B, DGKB, AKAP6, GPR20, CD4, KLHL30, SEMA5B, PPP1R14A, ESAM, RBM20, MAP3K7CL, KCNK17, CACNA1H, WFDC1, NRARP, DPY19L2, ADAP2, PI15, LINGO1, FAM241A, CD93, SPTB, LRRC10B, CDH6, PALD1, FHL5, ARHGAP15, COX4I2, CCDC141
Column: 41467_2024_44886_MOESM1_ESM.pdf-2-CASQ2

Genes (46): CSRNP3, CCDC102B, PDE5A, ARHGAP44, CAPN12, CRHR2, SCN4B, FAM13C, SYNPO2, EPS8L1, VSIG2, SLC51B, SLC8A1, TRPC4, PCDH1, NEURL1B, KCNMB1, SLC38A11, ADGRF5, FMO3, RGS6, PLCE1, RYR2, JPH2, RASL12, HRC, GPR4, PHYHIPL, LMOD1, ENPEP, NPY1R, GUCY1B1, RASD2, TRPC6, SSTR2, RBPMS2, ACTG2, HEYL, GUCY1A2, DGKG, KCNJ8, ACAN, ACTC1, CDH8, RERGL, SCN3A
Column: 41467_2024_44886_MOESM1_ESM.pdf-2-C20orf202

Genes (136): TP53, NFE2L1, RUNX2, XBP1, EGR1, SP1, MAFG, RFX1, RFX2, MEIS2, SP3, CEBPD, SOX6, THAP1, ZNF217, HNF4G, FOSL1, ONECUT1, CREB1, ELF1, CLOCK, PAX6, IRF4, ZNF384, ETV4, AR, TCF7, NRF1, E2F4, E2F7, RBPJ, IRF2, ATF7, SP4, FOXO4, HINFP, HNF4A, MEF2B, NFYB, ARID2, ATF4, NANOG, POU2F1, CEBPG, ZFX, ATF6, GRHL2, LHX2, NR2C2, FOXJ2, BACH1, NR4A1, ASCL1, GFI1B, ZNF740, GATA6, NFATC2, HSF1, JUN, TCF4, TFAP2A, BMAL1, ARNT, MYBL2, SIX2, PBX2, FOSL2, CEBPA, CREM, MAFK, ERG, JUND, ATF2, RUNX1, PDX1, PPARG, IRF9, CTCF, E2F1, TCF12, PRDM1, JUNB, DUX4, FOXO3, ZBTB33, MAX, AHR, NCOA1, NFATC1, STAT2, TGIF2, MAFB, CUX1, HOXA9, YY1, MEF2A, SMAD5, FOXK2, ESRRA, NCOA3, STAT4, POU5F1, KLF3, HIF1A, ESR1, ETV1, MITF, POU4F2, MYOD1, ELF5, SOX11, TEAD2, EBF1, TBP, SP2, NFE2L2, NCOA2, MAZ, HOXB13, GABPA, TEAD1, SOX13, KLF9, GATA3, STAT5B, MEIS1, CREB3L1, KLF5, PBX3, PAX8, ZBTB11, USF1, SMAD3, OTX2, KLF6, MAFF
Column: 41467_2024_44886_MOESM1_ESM.pdf-8-TF

Genes (135): NR5A1, ZEB1, SRF, KLF4, SNAPC4, ATF1, SOX10, CREB3, EPAS1, NR2F2, HBP1, E2F6, MAF, PRDM14, GLI2, BATF, ELF3, NFKB1, GATA1, RARA, TFAP4, SREBF2, KDM5B, BHLHE22, TAL1, STAT5A, FOS, FOXM1, HMBOX1, ZBTB7A, STAT3, BCL11A, FLI1, KMT2A, SNAI2, ETS1, GATA2, BHLHE40, TCF7L2, PKNOX1, RUNX3, ELK1, THAP11, TEAD4, SMAD1, KLF1, TFAP2C, ZBED1, ZNF639, RXRA, HHEX, REL, FOXP2, MNT, SPIB, IRF1, VDR, ETS2, FOXO1, EOMES, FOXA2, IRF3, MEF2C, E2F3, MBD1, POU2F2, HNF1A, FOXA1, NR5A2, PPARA, STAT1, BACH2, EHF, ZNF143, ZNF274, RELA, PROX1, ZNF263, MYB, USF2, ZNF592, TFDP1, LYL1, LEF1, ELK4, NR1H2, FOXP1, REST, NFKB2, NFIC, SREBF1, NR1H3, SIX5, HNF1B, IKZF1, TWIST1, CEBPB, ZNF24, NEUROD1, SMAD4, RFX5, E2F2, CTCFL, ESR2, NR2F1, ARID3A, E2F5, NR3C1, SOX9, FOXL2, TP73, ZKSCAN1, MBD2, MYCN, NFE2, WT1, BCL6, SPI1, PAX5, PGR, NR2F6, SOX2, KLF13, RELB, GATA4, CDX2, MXI1, TP63, MYC, TBX21, STAT6, TCF3, ATF3, NFYA, ZEB2
Column: 41467_2024_44886_MOESM1_ESM.pdf-9-TF

Genes (94): CXCL8, EFNB2, LMO3, NR4A2, CCL13, CCL26, NFIL3, INTS6, ARHGAP18, BIRC3, BTG2, COL5A2, RNASE1, CXCL6, NFKBIA, SERPINE1, ADAMTS4, PTPRB, ISG15, PCDH9, CH25H, HSPA1B, PTGS2, TNFSF10, PDLIM3, HAS2, PIM1, CXCL2, ADAMTS1, DDIT4, KLF2, NNMT, MT2A, HSPA1A, GADD45B, FLT1, AQP1, IFI27, SOD2, NFKBIZ, PHLDA1, ADAM12, PAPPA, G0S2, IFIT1, MT1M, CCL14, IFIT3, IL6, C11orf96, SEMA4A, HSPH1, MT1X, ZC3HAV1, NES, VCAM1, LMCD1, CXCL1, KLF4, MT1A, SCN7A, ICAM4, PLEKHG2, IRF1, TIFA, HAS1, MT1E, IFIT2, MAFF, FOSB, NAMPT, ENC1, IFI44L, CDKN1A, ATF3, SGK1, ERRFI1, CXCL3, DNAJB1, PDK4, RGS16, DEPP1, TNFAIP2, CCL2, ICAM1, SOCS3, MAFB, CRYAB, CEMIP2, IER3, CPXM2, DNASE1L3, HBB, MYC
Column: 41467_2024_44886_MOESM1_ESM.pdf-10-Module_3_genes

Genes (94): OSR2, DPT, PLIN5, CXCL14, EFEMP1, UAP1, FMO2, SFRP2, VIM, CFHR1, ADRA2A, TNFRSF12A, SFRP4, MARCKS, IGF2, F8, GAS1, CFD, PTGER1, CALM1, C3, GSN, S100A10, OGN, FGF7, CLMP, CLEC3B, CCNO, CP, DKK2, MMP19, AGTR2, SAA1, THBS1, PTGIS, ECRG4, FBLN1, UCHL1, GPC3, CCDC71L, PCDH7, ITM2A, PDGFRL, UACA, ADM, SERPINF1, IGSF10, HHIP, FBLN2, SRPX, IGFBP2, LTBP1, C7, APOD, DPEP1, SFRP1, APCDD1, EXOSC7, SEMA3C, ARL4C, LUM, EGR3, MEDAG, PLXDC2, EMP1, FST, IGFBP6, AKAP12, PLCXD3, PLA2G2A, FBN1, GPX3, PRSS35, ITGBL1, SVIL, CCDC80, HP, TGM2, OMD, RARRES1, S100A6, DCN, HPD, CHL1, CADM3, CTSK, EPHA3, MGST1, VCAN, ASPN, PI16, SEMA3D, LAMA2, COL14A1
Column: 41467_2024_44886_MOESM1_ESM.pdf-10-Module_4_genes

Genes (87): IER5L, SEMA3E, ARL4D, TUBA1A, CEBPD, DAB2, SOCS1, COL28A1, SOX18, H4C3, RHOB, LAMB1, NCAM1, CDKN1C, WNT2B, IER5, NCOA7, EDN1, SAT1, KDM6B, WWTR1, SYNPO, CD14, RSAD2, RGS2, MEST, SUPT5H, FAM153A, GJC1, SOST, NKX3-1, AVPR1A, PGM5, CPED1, HMSD, SLF2, RAI14, SLIT2, TSC22D3, CBLN4, PTPRE, PDE4D, HSPA8, LAMA4, GBP1, ASS1, F11R, CRISPLD1, NBPF9, CD93, COL16A1, SESN3, FOS, ADGRE2, POLG2, FAM114A1, GCHFR, ZNF154, SNAI1, TRHDE, RCAN1, HEXIM1, PAK3, SERPINB9, NEXN, FAM43A, ZFP36L2, JUN, BHLHE40, ALDH1A3, ADH4, SLFN5, LRRC2, CHI3L2, GABBR1, HGF, CITED2, C1QTNF2, PLOD2, UBE2S, CDH19, RIGI, IER2, PHYH, HSP90AA1, IL1R1, JUND
Column: 41467_2024_44886_MOESM1_ESM.pdf-11-Module_3_continued

Genes (97): MLPH, CLIC5, PREX2, FLRT2, FAM89A, A2M, ABCA8, SYTL5, SGCD, CGNL1, AKR1C1, CD248, NPY1R, ANXA1, JAK2, LOX, SAMHD1, ANGPTL1, TIPARP, NEGR1, NPR1, FBLN5, PTPRD, PLTP, DIAPH3, ANXA2, TNXB, AHR, CDC42EP3, SYNE1, TMEM176A, TMEM119, CHRDL1, KCNK3, AOX1, HMCN1, PTN, AHNAK, CFH, CCN5, FREM1, SVEP1, CDKN2A, GPNMB, LAMC3, LFNG, MXRA7, MMP2, DHRS3, PRRX1, COL4A4, DEPTOR, PPP1R14B, PLXNA2, PODN, ITGA5, LIMS1, FILIP1L, GXYLT2, SH3BP5, STEAP1, TMEM176B, MATN2, BMP5, PDGFRA, OSMR, PRSS23, CLSTN2, CLEC4F, DKK3, GFRA1, ADAMTSL2, HSD11B1, CEP131, CXCL12, ARL5B, DACT1, PALLD, EMILIN1, OLFML3, PRELP, ALDH1A1, MYH10, COLEC11, TNNI1, TSHZ2, TCF21, ITGB5, FMO1, DAAM1, FLNC, C16orf89, BMP6, PDPN, BASP1, AEBP1, TPT1
Column: 41467_2024_44886_MOESM1_ESM.pdf-11-Module_4_continued

Genes (65): MYO10, COLEC11, FOS, ECRG4, EDNRB, HGF, SFRP1, FOSB, TMEM176A, RFTN1, NPY1R, TMEM176B, PCSK7, GRAMD2B, BIRC3, SERPINB9, FBLN5, FILIP1L, SRGN, STON1, CCL21, CXCL12, GFRA1, CCL2, CNN2, C7, GGT5, VCAM1, FMO3, CEBPD, ANGPTL1, SELENOP, THBS1, MYADM, DNAJB4, MYL12A, CFHR1, ZFP36, CCN1, HMOX2, TYMP, ABCA8, CIMAP1B, DUSP6, G0S2, ALDH7A1, CYB5A, CCBE1, RND3, CCN2, NID1, CTSS, CRISPLD2, JUN, IL34, EMID1, NEGR1, DPEP1, TSPAN4, VMP1, SLC43A2, CCL19, SLC2A3, PTGER1, SDC4
Column: 41467_2024_44886_MOESM1_ESM.pdf-13-CXCL-_ifibro_signature

Genes (25): SPTBN1, ERI3, CEP112, CHN2, GLS, FRMD3, EHBP1, FOXP1, ATP8B1, ADD3, EPB41L1, ABCB1, CD9, DAAM1, NOL4L, AREG, CDK6, ASAP2, FGD5, GOLIM4, NRXN1, HDAC7, CCND1, EPB41L2, CD44
Column: 41467_2024_44886_MOESM1_ESM.pdf-18-Genes

Paper: PMC10810789
